Paper: PMC9076133
Source: Rummagene, which extracts columns of genes from supplementary tables. Genes are given as human symbols even where the study used another organism, and not in the table's order.

Column: Table_4.xlsx-Sheet1-Unnamed_0
Caption: genes that affected the sensitivity to b-AP15 in duplicate samples ( Figure 8B and **Supplementary Table 4**)  Dropout screen. List of significantly enriched and depleted guides from two replicates. Guides that had >0.5 log fold change/effect size and < -0.5 log fold change/effect size in both replicates were considered enriched or depleted respectively  Click here for additional data file
Genes (59): DHX15 MOCS3 MAPK1 RPL8 HAUS5 DCPS HUS1 SUZ12 MFN2 ESS2 RAF1 NPIPB3 ATP5F1A HNRNPH1 PSMD4 SPC25 MED23 CACNA1S GTF3C5 ELP3 DCP1A DCAF7 NDUFS2 FOSL1 PSMA6 RAD51 HEMK2 ROMO1 CTU2 UTP18 TSLIG3B RPS4X DLST RPS6 CTNND1 SPDYE6 TOMM20 HBS1L POLR2D TBC1D22B PTK2 CDC7 FOXD4L1 TNFRSF10B CARS1 ZNF830 COPS6 PTPMT1 WDR43 SFSWAP NAA35 RPL36 PARP8 RPIA CLNS1A CHTF18 NUP37 GART RAD1

Column: Table_3.xlsx-Sheet2-Normalized_Protein_Abundances
Caption: increased and five were significantly decreased in the b-AP15-treated sample ( Figure 4B and **Supplementary Table 3**)  Mass spectrometry of proteasome-associated proteins. Quantified proteins that were present in significantly different amounts in control vs bAP15 treated samples  Click here for additional data file
Genes (26): MAGED2 SRSF6 HADH NUCLEOLIN POLR2B BUB3 GOT2 RNH1 FAF2 TCP1 RAD23B UBE3A EXOC6 USP15 HSP90B1 BAG6 TUBB2A RPS15A SF3A2 UBA52 VCP DNAJA1 GLRX3 CCT2 DDB1 ASPSCR1
